Source: Rummagene, which extracts columns of genes from supplementary tables. Genes are given as human symbols even where the study used another organism, and not in the table's order.

Genes (21): ABCA3, AOC3, APEH, CARM1, DCTPP1, DHDDS, DHX36, HSP90AA1, HSPG2, LYST, MT-CO1, MT-CO2, MT-CO3, PIK3C3, RCHY1, SPHK1, SPPL2B, TBXT, UBE2A, UBXN7, ZNF346
Column: DataSheet_1.pdf-11-Gene
Caption: a single accession were used. The information on the sampled accessions was listed in **Supplementary Table S1**  Click here for additional data file

Paper: PMC9713818
